Paper: PMC10277799
Gene lists read by software from the paper's tables and supplementary files (Rummagene). Names were converted to human gene symbols, whatever the organism studied; row order is not kept.

Column: Table_11.XLSX-list-PYGM
Caption: analysis and sorted the nodes according to the degree of interaction (Figure 6 and **Supplementary Table S11**)  Click here for additional data file
Genes (75): ADCY2, AGT, ATP1B4, BCL2, BOC, BTRC, CACNA1S, CACNA2D1, CACNB1, CALML4, CAMK2A, CAMK2D, CAMK2G, CCND3, CREB3L2, CREB5, CTNNBIP1, CXXC4, DHCR24, DHCR7, DISP1, DKK2, EBP, FBP2, FZD3, FZD4, GLI1, GRK3, GUCY1B1, GYS1, HHATL, HK2, HSD17B7, KCNJ11, KCNJ12, KCNN1, KCNN3, KIF7, LIPE, MAPK10, MEF2C, MLXIPL, MMP7, MSMO1, MYL6B, MYLK2, MYLK4, NSDHL, PHKB, PHKG1, PLCB4, PPARA, PPP1R3A, PPP1R3B, PPP1R3C, PRKAB2, PRKAG3, PRKCQ, PTCH2, PYGM, RAPGEF1, RAPGEF4, RHOQ, RPS6KA2, RYR3, SC5D, SCUBE2, SERPINF1, SFRP4, SFRP5, SLC2A4, SORBS1, SQLE, WIF1, WNT4

Column: fvets-10-1196950.pdf-1-Gene
Genes (15): BTRC, CAMK2A, CAMK2D, DKK2, FZD3, GLI1, KCNJ12, LTF, PIGR, PLCB4, PPP1R3A, PRKAB2, SLC1A1, WIF1, WNT4

Column: Table_12.XLS-Primers-Primer_Information
Caption: in the random camel population were consistent with the transcriptome results (Figure 7 and **Supplementary Table S12**)  Click here for additional data file
Genes (16): AGTR2, BTRC, CAMK2A, CAMK2D, DKK2, FZD3, GLI1, KCNJ12, LTF, PIGR, PLCB4, PPP1R3A, PRKAB2, SLC1A1, WIF1, WNT4

Column: Table_4.XLSX-Differentially_expressed_genes-gene_name; Table_4.XLSX-Down-regulated_genes-gene_name
Caption: (49.81%) were upregulated and 1,431 (50.19%) were downregulated (YTR vs. CNR) (Figure 3B and **Supplementary Table S4**)  Click here for additional data file
Genes (2175): A2ML1, AACS, ABCA1, ABCA10, ABCA6, ABCA9, ABCC1, ABCC11, ABCC4, ABCC5, ABCC6, ABCC8, ABCC9, ABCD4, ABHD1, ABHD11, ABHD12, ABHD17C, ABI2, ABI3BP, ABLIM1, ABLIM2, ABTB2, ACAA1, ACAD8, ACADL, ACADM, ACHE, ACKR2, ACO2, ACOX2, ACP5, ACP6, ACSL1, ACSL4, ACSL5, ACTA1, ACTB, ACTC1, ACTG1, ACTN2, ADA, ADAM19, ADAM33, ADAMTS10, ADAMTS12, ADAMTS15, ADAMTS18, ADAMTS20, ADAMTS9, ADAMTSL1, ADAMTSL5, ADCY2, ADCY8, ADGRA2, ADGRB1, ADGRF5, ADGRL4, ADGRV1, ADHFE1, ADIPOR2, ADM2, ADORA2B, ADRA1D, ADSS2, AFF1, AFTPH, AGBL1, AGL, AGPAT1, AGPAT3, AGT, AGTR1, AGTRAP, AHDC1, AIRE, AK1, AK3, AKAP12, AKAP13, AKAP6, AKAP7, AKR1A1, ALAD, ALB, ALDH1A1, ALDH1L2, ALDH4A1, ALDOA, ALG1, ALG5, ALPK2, ALPK3, ALS2, AMBP, AMER1, AMPD1, AMPD3, AMPH, ANG, ANGPT1, ANGPT2, ANGPT4, ANGPTL1, ANGPTL2, ANGPTL5, ANK1, ANK2, ANKAR, ANKRD1, ANKRD10, ANKRD13B, ANKRD13D, ANKRD22, ANKRD23, ANKRD28, ANKRD35, ANKS1B, ANO3, ANO5, ANO6, ANO9, ANOS1, ANP32B, ANTKMT, ANXA9, AP1M2, AP1S1, AP1S2, APC2, APOBEC2, APOBR, AQP1, AQP11, AQP3, AQP4, AQP7, ARAP3, ARF3, ARF5, ARFIP2, ARHGAP24, ARHGAP28, ARHGAP31, ARHGAP36, ARHGAP4, ARHGAP42, ARHGAP6, ARHGEF15, ARHGEF16, ARHGEF19, ARHGEF37, ARHGEF40, ARHGEF5, ARHGEF6, ARL14EP, ARL4A, ARL6IP4, ARPC4, ARPP19, ARPP21, ARRDC1, ARRDC3, ARSA, ART1, ART3, ART5, ASAP1, ASB10, ASB11, ASB14, ASB16, ASB2, ASB4, ASB5, ASB8, ASNS, ASPA, ASPH, ASRGL1, ASXL2, ATCAY, ATP10D, ATP11B, ATP1B4, ATP2A1, ATP2A2, ATP2B1, ATP2B4, ATP2C2, ATP6V0A4, ATP6V0B, ATP6V1C2, ATP7A, ATP8A1, ATP8B3, ATP9A, ATXN1, AVPR1A, AVPR2, AZGP1, B3GNT3, B4GALNT3, B4GALT1, B4GALT3, B4GALT4, BAALC, BAD, BAIAP2L2, BAIAP3, BAMBI, BBOX1, BCAP31, BCAS1, BCL11A, BCL2, BCL2L12, BCL2L14, BCL6B, BCL7C, BCR, BDKRB2, BHLHA15, BHLHE41, BICD1, BICDL1, BICDL2, BIK, BIN1, BIRC7, BLTP3A, BMP4, BMP5, BMP6, BMPR1B, BMPR2, BMX, BNIP2, BOC, BPGM, BRI3, BRINP2, BSCL2, BSPRY, BTN1A1, BTN3A3, BTNL9, BTRC, C1QA, C1QB, C1QTNF3, C1QTNF7, C2CD4D, CA14, CA3, CA5A, CA6, CA8, CACNA1S, CACNA2D1, CACNB1, CADM2, CADPS2, CALHM5, CALML4, CALY, CAMK2A, CAMK2B, CAMK2D, CAMK2G, CAMSAP3, CAND2, CANT1, CAP2, CAPG, CAPN3, CAPRIN2, CARF, CARHSP1, CARNS1, CASKIN2, CASP8, CASQ1, CASQ2, CATSPERQ, CAV1, CAVIN1, CAVIN2, CAVIN4, CBFA2T3, CBLC, CBS, CBX6, CCDC112, CCDC120, CCDC136, CCDC141, CCDC158, CCDC160, CCDC166, CCDC170, CCDC171, CCDC180, CCDC181, CCDC47, CCDC69, CCDC8, CCDC80, CCDC88A, CCDC88C, CCL2, CCL28, CCL5, CCM2L, CCN5, CCND3, CD14, CD2, CD24, CD27, CD2BP2, CD3E, CD44, CD47, CD55, CD69, CD7, CD82, CD8A, CD9, CD96, CDC20, CDC42BPA, CDC42BPG, CDC42EP1, CDC42EP3, CDC42EP5, CDCA8, CDH1, CDH13, CDH5, CDH6, CDIPT, CDK19, CDNF, CENPB, CEP112, CEP170, CEP41, CEP85, CEP85L, CEP89, CEP97, CERS1, CFAP263, CFAP46, CFH, CFTR, CGN, CGNL1, CHAC1, CHD9, CHGA, CHKB, CHRM1, CHRM3, CHRNA10, CHRNB1, CHST3, CIB1, CIDEA, CIMAP1B, CISD1, CITED1, CKB, CKM, CKMT2, CKS1B, CLCA2, CLCN1, CLCN6, CLDN10, CLDN19, CLDN23, CLDN3, CLDN4, CLDN7, CLDN8, CLEC10A, CLEC11A, CLEC2A, CLIC1, CLIC5, CLIC6, CLIP4, CLMN, CLTB, CMTM5, CMTM7, CMTM8, CMYA5, CNDP2, CNKSR2, CNPY2, CNPY3, CNRIP1, CNST, CNTNAP1, COBL, COL11A1, COL11A2, COL15A1, COL17A1, COL23A1, COL24A1, COL25A1, COL27A1, COL4A1, COL4A3, COL4A4, COL5A1, COL6A5, COL8A1, COLGALT2, COLQ, COMT, COQ10A, CORO6, CPAMD8, CPEB3, CPEB4, CPED1, CPNE9, CPO, CPPED1, CPVL, CRACDL, CRACR2B, CRAT, CRB3, CREB3L1, CREB3L2, CREB5, CRIM1, CROT, CRYBA2, CRYBG3, CRYM, CRYZ, CSKMT, CSN1S1, CSN2, CSPG4, CSRP1, CSRP3, CST7, CSTB, CTH, CTNNAL1, CTNNBIP1, CTNS, CTPS1, CTSC, CTSS, CTSW, CTSZ, CTXN3, CXCL12, CXCL16, CXCL17, CXXC4, CXXC5, CYTH2, CYYR1, DACT1, DAPK2, DBNDD1, DCHS1, DDI2, DDIT4L, DDN, DDR1, DEF6, DEGS1, DENND1C, DENND2C, DENND4B, DEPTOR, DERL2, DES, DGAT1, DHCR24, DHCR7, DHRS7C, DHRSX, DIAPH2, DIO2, DIRAS1, DISP1, DKK2, DLC1, DLEC1, DLG3, DLK2, DLX3, DLX4, DLX5, DMD, DMPK, DMRT2, DMTN, DNAH11, DNAH14, DNAH5, DNAJA4, DNAJB5, DNAJC1, DNAL1, DNASE2, DNLZ, DOK1, DOK5, DOP1A, DOP1B, DPEP1, DPF3, DPM3, DPP6, DPP7, DPYSL2, DPYSL3, DRC10, DRD1, DSG2, DSG3, DSP, DST, DTNA, DTNB, DUSP26, DYDC1, DYSF, DZIP1, E2F3, EBF3, EBP, ECHDC2, EDEM2, EDN3, EDNRA, EEF1A2, EEF1AKMT3, EEF1B2, EEF1D, EFHD1, EFNA1, EFNA3, EGFL8, EGLN1, EHF, EIF2B2, EIF4E3, EIF4EBP3, EIF4G3, ELAPOR1, ELF3, ELF5, ELL2, ELMO1, ELMO3, ELN, ELOVL1, EML1, EML6, ENDOU, ENO3, ENOSF1, ENTPD2, ENTPD5, ENTREP2, ENTREP3, EP400, EPB41L2, EPB41L4A, EPB41L4B, EPCAM, EPDR1, EPHA1, EPHA3, EPHA4, EPHX1, EPHX3, EPHX4, EPM2A, EPN2, EPS8L1, EPS8L2, ERBB3, ERG, ERICH3, ERO1B, ESRP1, ESRP2, ETHE1, ETV2, ETV4, ETV6, EVA1B, EVPL, EXD3, EXOC3L2, EXOC3L4, EXOSC4, EXOSC6, EXT1, EXTL1, EXTL3, EYA4, F13B, F2RL1, F8, FA2H, FABP3, FADS6, FAHD1, FAM110A, FAM131B, FAM184B, FAM199X, FAM20A, FAM20C, FAM219A, FAM228B, FAM234B, FAM43A, FAM53B, FAM78A, FAT1, FAT4, FAU, FBLN1, FBLN2, FBP2, FBXL7, FBXO10, FBXO16, FBXO30, FBXO40, FBXW9, FCGBP, FCGR2B, FCRL3, FEM1A, FGD3, FGD5, FGF1, FGF13, FGFBP1, FGFR4, FGGY, FGL2, FHL1, FHL3, FHL5, FIBIN, FIGN, FILIP1, FILIP1L, FITM1, FKBP11, FKBP2, FLNC, FLRT2, FLT1, FLT4, FLVCR1, FMN1, FNDC1, FNDC4, FOLR1, FOLR2, FOXA1, FOXN2, FRAS1, FREM1, FREM2, FRMD1, FRMD3, FRMD5, FRMPD3, FRMPD4, FRS3, FRY, FRYL, FRZB, FSBP, FSD1L, FUOM, FUT8, FXYD1, FYCO1, FZD3, FZD4, GAB2, GABPB2, GABRG2, GADD45B, GADD45G, GADL1, GAK, GAL3ST1, GAL3ST3, GALNT12, GALNT15, GALNT17, GALNT3, GAPDH, GAS2L1, GASK1B, GATA2, GATA3, GBE1, GCAT, GCHFR, GCK, GCNT1, GCSAML, GDF11, GDPD5, GFOD1, GFOD2, GFUS, GGT1, GHR, GIPC2, GJC1, GK, GKAP1, GLB1L3, GLG1, GLI1, GLIPR2, GLTP, GLYCTK, GMDS, GMPR, GNB1L, GNLY, GNMT, GOT1, GOT2, GPAA1, GPATCH1, GPATCH8, GPD1, GPD2, GPNMB, GPR108, GPR146, GPR153, GPR157, GPR176, GPR179, GPR27, GPR37L1, GPRC5B, GPX2, GPX3, GPX8, GRAMD1C, GRAMD2A, GRB14, GRB7, GRHL1, GRHL3, GRIN2C, GRINA, GRK3, GRTP1, GSG1L, GSS, GTF2H5, GUCY1B1, GYS1, GZMK, GZMM, HACD1, HADH, HADHB, HAPLN2, HAPLN3, HAUS7, HCST, HDAC4, HEG1, HEPH, HESX1, HEY2, HGD, HHATL, HHIPL2, HIC1, HID1, HILPDA, HIP1R, HIPK2, HJV, HK2, HM13, HMCN1, HMCN2, HMGCLL1, HMGN1, HMOX1, HOMER1, HOMER2, HOXA10, HOXA6, HOXA7, HOXA9, HOXB5, HOXC4, HOXC5, HOXD1, HOXD3, HOXD8, HPGD, HPN, HPS1, HRC, HS3ST1, HS3ST5, HSD11B1L, HSD17B12, HSD17B7, HSPA12A, HSPA2, HSPB6, HSPB7, HSPB8, HVCN1, HYI, ICOSLG, ID3, IDH3A, IDNK, IER2, IER3, IFFO1, IFI35, IFIT5, IFT27, IGDCC4, IGF1, IGF2, IGFBP2, IGFN1, IGSF5, IGSF9, IKBKE, IL10RB, IL17B, IL1B, IL27, IL6R, IL6ST, ILDR1, IMMT, IMPA2, INHBB, INPP5J, INSIG1, INTU, IP6K3, IPPK, IQGAP2, IQSEC1, IRF6, IRF7, IRX1, IRX2, IRX3, IRX4, ISG15, ISG20, ISL1, ISOC1, ITGA11, ITGAM, ITGB1BP2, ITGB3, ITIH4, ITIH5, ITM2A, ITM2C, ITPRIP, ITPRIPL2, IVL, IVNS1ABP, JAM2, JAM3, JCAD, JPH1, JPH2, JSRP1, KANK4, KAT6A, KATNAL1, KBTBD12, KBTBD13, KBTBD7, KBTBD8, KCNA2, KCNA7, KCNAB1, KCNC1, KCNJ11, KCNJ12, KCNJ8, KCNK1, KCNK13, KCNK7, KCNN1, KCNN3, KCNN4, KCNQ1, KCNQ4, KCNQ5, KCNS3, KCNT1, KCTD15, KDF1, KDM7A, KHDRBS3, KIAA0408, KIAA1549, KIAA1614, KIF26A, KIF3C, KIF7, KIFC3, KIT, KLC3, KLF10, KLF11, KLF5, KLHDC7A, KLHDC8A, KLHDC8B, KLHL11, KLHL21, KLHL23, KLHL24, KLHL3, KLHL30, KLHL31, KLHL33, KLHL38, KLHL40, KLHL41, KLHL8, KLRF1, KMT2D, KPNA3, KPNA5, KRT15, KRT18, KRT5, KRT7, KRT8, KRT80, KRTCAP2, KRTCAP3, KSR1, KSR2, L1CAM, L2HGDH, L3HYPDH, LAD1, LAG3, LAMA3, LAMC1, LAMC2, LAMTOR4, LARGE2, LBHD1, LBP, LCK, LCN2, LCT, LDB3, LDHA, LFNG, LGALSL, LGI1, LHFPL6, LHX6, LIMCH1, LIPE, LIPH, LITAF, LLGL2, LMAN2, LMAN2L, LMCD1, LMNTD1, LMO1, LMO3, LMO7, LMOD2, LMOD3, LONRF2, LOX, LPAR2, LPCAT2, LPCAT3, LPO, LRATD1, LRFN4, LRIG2, LRIG3, LRP10, LRP3, LRPAP1, LRRC1, LRRC14B, LRRC17, LRRC2, LRRC20, LRRC32, LRRC39, LRRC3C, LRRC45, LRRC75A, LRRC75B, LRRC8B, LRRC8E, LRRN1, LRRTM3, LSM10, LSR, LTBP4, LTF, LY6E, LY6G6F, LY6H, LY96, LYN, LYPD6, LYPD6B, LYRM4, LZTS1, MACC1, MAD2L2, MAF, MALRD1, MAML1, MAMSTR, MAOB, MAP1A, MAP1B, MAP3K7CL, MAP4, MAP4K4, MAP6D1, MAP7, MAP7D3, MAPK10, MAPK13, MAPRE2, MAPT, MARVELD3, MASP1, MAST4, MATK, MATN4, MB, MBNL1, MBOAT7, MCC, MCF2L2, MCFD2, MCL1, MCRIP2, MDGA1, MDH2, MDN1, ME1, MECOM, MED12L, MEF2C, MEGF10, MEIG1, MEIOB, MEIS1, MELK, MEOX1, MEOX2, METRN, METRNL, METTL9, MFAP2, MFGE8, MFSD2A, MFSD6L, MGAT3, MGAT5, MGLL, MGMT, MICAL3, MICALL2, MICU3, MID1, MIF, MISP, MITF, MLIP, MLKL, MLPH, MLXIPL, MMP2, MMP3, MMP7, MN1, MNMIP1, MOB2, MPG, MPND, MPP3, MPPE1, MPPED1, MPST, MPZ, MPZL2, MPZL3, MRO, MROH5, MRPL40, MSI2, MSLN, MSMO1, MSRB3, MSTN, MTCL2, MTFR1L, MTM1, MTX1, MUC1, MUC15, MUC16, MUSK, MYBPC1, MYBPC2, MYBPH, MYCN, MYCT1, MYD88, MYF6, MYH3, MYH7B, MYL1, MYL11, MYL2, MYL3, MYL5, MYL6, MYL6B, MYL7, MYLK2, MYLK4, MYO18B, MYO5A, MYO5B, MYOC, MYOCD, MYOM1, MYOM2, MYOM3, MYOT, MYOZ1, MYOZ2, MYOZ3, MYPN, MYRIP, MZB1, MZT1, NAALAD2, NACAD, NANS, NAPEPLD, NAXE, NBEAL1, NCAM1, NCOA3, NDUFS1, NEB, NEBL, NECTIN2, NECTIN4, NEDD4, NEIL2, NEURL1, NEURL1B, NEXN, NFASC, NFAT5, NFIA, NFIB, NFIX, NFKBIE, NFKBIL1, NGEF, NHERF1, NHSL3, NID1, NINJ1, NIPAL2, NKG7, NKPD1, NLN, NLRP2, NMB, NME3, NME4, NMRK2, NNAT, NNT, NOCT, NOS2, NOTCH1, NOVA1, NOVA2, NOXA1, NPDC1, NPFFR2, NPHP1, NR2F1, NRAP, NRDE2, NREP, NRK, NSDHL, NT5C1A, NT5C3B, NT5DC1, NTAQ1, NTF4, NTNG2, NUAK1, NUDT1, NUGGC, NUP210, NUPR1, NXPE4, NYNRIN, OASL, OBSCN, OBSL1, OC90, OCLN, ODAM, OFD1, OGDH, OGFOD1, OLFM1, OLFML1, OLFML2A, ORMDL2, OSBPL10, OSBPL11, OSR2, OTOL1, OVOL2, P2RX4, P2RX5, P2RY1, P4HB, PABPC1, PABPC4L, PADI1, PADI6, PAH, PAK1, PALMD, PANX1, PAQR3, PAQR6, PARM1, PARP10, PARP3, PARVB, PCDH17, PCDH18, PCDH7, PCDHB3, PCED1B, PCNX2, PCNX4, PCOLCE2, PCSK1N, PCSK5, PCYOX1, PDCD4, PDE1A, PDE2A, PDE3A, PDE4A, PDE7B, PDGFRL, PDHX, PDK1, PDK4, PDLIM3, PDPR, PDXK, PDZD4, PDZK1IP1, PEAK1, PEG3, PERP, PEX11G, PEX16, PEX5L, PFDN5, PFKFB1, PFKFB4, PFKL, PFKM, PGAM2, PGAP4, PGBD5, PGC, PGLS, PGLYRP1, PGM1, PGM2L1, PHACTR2, PHKA1, PHKB, PHKG1, PHLDA1, PHLDB2, PHOSPHO1, PHTF2, PHYHD1, PHYHIP, PI3, PIGR, PITPNC1, PITX2, PKD1, PKDCC, PKM, PKN1, PKN3, PKNOX2, PKP2, PKP3, PLA2G15, PLA2G3, PLAAT1, PLAGL1, PLAUR, PLCB4, PLCD4, PLCL1, PLCL2, PLEC, PLEK2, PLEKHG5, PLEKHJ1, PLEKHM3, PLEKHS1, PLIN2, PLIN5, PLN, PLOD2, PLP1, PLPP1, PLPP2, PLPP5, PLPP7, PLS1, PLXNA4, PLXNB2, PLXNB3, PLXND1, PM20D2, PMF1, PMP22, PMVK, PNMA5, PNMA8A, PODN, PODXL, POGLUT3, POLA1, POLD2, POLE, POLE4, POLQ, POLR1A, PON1, POPDC1, POPDC2, POPDC3, PPARA, PPEF1, PPEF2, PPFIA4, PPIA, PPIB, PPM1L, PPM1M, PPP1R14D, PPP1R16B, PPP1R27, PPP1R3A, PPP1R3B, PPP1R3C, PPP1R9A, PPP2R2B, PRAP1, PRDX4, PRELID1, PRELID2, PRELP, PREP, PREPL, PREX2, PRIMA1, PRKAB2, PRKAG3, PRKCI, PRKCQ, PRKCZ, PRKG1, PROB1, PROCR, PROM1, PROM2, PRR15L, PRR27, PRR29, PRR33, PRR36, PRR5, PRRG1, PRRG2, PRRG3, PRRG4, PRRX1, PRSS22, PRSS27, PRSS33, PRSS35, PRSS8, PRUNE2, PRX, PRXL2B, PRXL2C, PSMB10, PSMB8, PSMD12, PSTPIP2, PTAR1, PTCH2, PTGER3, PTGER4, PTGES, PTGFRN, PTGR2, PTHLH, PTK2B, PTP4A3, PTPMT1, PTPN14, PTPN18, PTPN21, PTPN7, PTPRB, PTPRCAP, PTPRF, PTPRG, PTPRK, PTPRQ, PTPRU, PXDN, PXYLP1, PYGM, PYGO1, QDPR, QKI, QSOX1, RAB11FIP1, RAB11FIP4, RAB11FIP5, RAB12, RAB15, RAB20, RAB25, RAB26, RAB27A, RAB3C, RAB3D, RAB3IP, RAB43, RAD18, RAD54B, RAD54L2, RAPGEF1, RAPGEF4, RASAL1, RASGRP4, RASL10B, RASL11B, RASSF1, RASSF6, RASSF7, RASSF9, RAVER2, RBBP8NL, RBFOX1, RBM20, RBM24, RBM38, RC3H2, RCAN1, RCAN2, RCBTB1, RCC2, RCE1, RCSD1, RDH10, REEP1, RER1, RERE, RERGL, RET, REV3L, RFLNB, RFX7, RGL3, RGS1, RGS5, RGS6, RHBDL2, RHOBTB1, RHOC, RHOD, RHOQ, RHOU, RILPL1, RIMS4, RIN1, RIPK4, RITA1, RND1, RNF112, RNF123, RNF128, RNF144A, RNF145, RNF149, RNF150, RNF157, RNF175, RNF180, RNF181, RNF186, RNF215, RNF39, RNPC3, RNPEP, ROBO4, ROGDI, RORC, RP1L1, RPL10A, RPL13, RPL13A, RPL14, RPL18, RPL18A, RPL21, RPL22, RPL23, RPL23A, RPL27A, RPL28, RPL32, RPL35A, RPL36, RPL36A, RPL36AL, RPL39, RPL3L, RPL6, RPL7A, RPL7L1, RPL8, RPP14, RPP30, RPS12, RPS15, RPS16, RPS17, RPS19, RPS2, RPS20, RPS21, RPS26, RPS27, RPS29, RPS6, RPS6KA2, RPS7, RPSA, RRAGB, RRBP1, RSPH1, RTKN, RTL6, RTN2, RTN4IP1, RUNX1T1, RXRG, RYR3, S100A13, S100A14, S100A2, S100B, SAAL1, SACK1D, SACK1F, SACK1H, SACS, SAG, SAMD10, SAP30L, SAPCD2, SAT1, SATB1, SBK3, SC5D, SCARA5, SCARF1, SCCPDH, SCGB1A1, SCN1B, SCN4A, SCN4B, SCNN1B, SCNN1G, SCRG1, SCUBE2, SDC3, SDCBP, SDF2, SDF2L1, SDF4, SEC11A, SEC11C, SEC16B, SEC61B, SELENOS, SEMA3G, SEMA4A, SEMA4B, SEMA6A, SEMA6B, SEMA6C, SEMA6D, SERGEF, SERINC2, SERPINB1, SERPINE2, SERPINF1, SETBP1, SETD7, SEZ6L2, SFMBT2, SFN, SFRP4, SFRP5, SFTPD, SFXN2, SGCA, SGCB, SGCG, SGIP1, SGMS2, SGPP2, SGSM3, SH2D1A, SH2D3A, SH2D4A, SH3BGR, SH3BP1, SH3BP2, SH3BP5L, SH3GLB2, SH3KBP1, SH3PXD2A, SH3RF3, SH3YL1, SHANK2, SHANK3, SHC3, SHCBP1L, SHD, SHE, SHF, SHISA2, SHPK, SHROOM1, SHROOM2, SHROOM3, SHROOM4, SHTN1, SIGIRR, SIGMAR1, SIM1, SIPA1L2, SIX1, SIX4, SKP2, SLC10A5, SLC13A2, SLC13A5, SLC14A1, SLC15A2, SLC16A14, SLC16A9, SLC17A5, SLC19A1, SLC1A1, SLC20A2, SLC22A16, SLC22A3, SLC25A1, SLC25A12, SLC25A17, SLC25A29, SLC25A30, SLC25A34, SLC25A35, SLC25A39, SLC25A42, SLC25A5, SLC25A6, SLC26A2, SLC27A2, SLC27A4, SLC28A3, SLC29A1, SLC29A2, SLC2A1, SLC2A12, SLC2A4, SLC2A5, SLC2A6, SLC30A2, SLC34A2, SLC34A3, SLC35B2, SLC35D1, SLC35F5, SLC36A2, SLC37A1, SLC38A10, SLC38A4, SLC39A7, SLC3A1, SLC3A2, SLC40A1, SLC43A1, SLC43A2, SLC44A4, SLC45A3, SLC4A4, SLC50A1, SLC5A1, SLC5A5, SLC5A9, SLC67A1, SLC6A4, SLC75A1, SLC7A2, SLC7A5, SLC7A6, SLC7A7, SLC8A3, SLC9A4, SLC9A7, SLC9B2, SLCO2A1, SLCO3A1, SLCO5A1, SLIT2, SLX1A, SMAD5, SMARCD2, SMC4, SMCO1, SMCO3, SMG9, SMIM1, SMIM22, SMOC1, SMPDL3A, SMPDL3B, SMPX, SMS, SMTNL1, SMTNL2, SMYD1, SNCA, SNCAIP, SNPH, SNRK, SNTA1, SNX24, SNX27, SOBP, SOD1, SOD3, SOHLH2, SORBS1, SOWAHB, SOX10, SOX6, SP4, SPATA13, SPATA18, SPDEF, SPEG, SPHK1, SPINT1, SPINT2, SPNS2, SPNS3, SPOCK2, SPP1, SPP2, SPSB2, SPTA1, SPTB, SPTBN1, SPTBN2, SPTLC2, SPTSSB, SQLE, SRD5A1, SRGAP2, SRGAP3, SRL, SRPK3, SSH2, SSH3, SSPN, SSR4, ST14, ST3GAL1, ST3GAL3, ST3GAL6, ST6GALNAC2, ST6GALNAC3, ST6GALNAC6, ST8SIA4, ST8SIA5, STAC2, STAC3, STAP2, STAR, STARD10, STARD3, STARD3NL, STARD9, STAU2, STBD1, STING1, STK17A, STMN3, STON1, STON2, STRA6, STRA8, STRIP2, STX19, STXBP2, SUCLA2, SUMF2, SURF1, SUSD4, SVIL, SWI5, SYN1, SYNC, SYNE1, SYNE3, SYNM, SYNPO, SYNPO2, SYNPO2L, SYPL2, SYT1, SYT7, SYTL1, SYTL3, TACC2, TACC3, TACSTD2, TAFA3, TAGLN2, TAGLN3, TAL1, TANGO6, TARS3, TAX1BP1, TBC1D24, TBC1D2B, TBC1D30, TBC1D9, TBX1, TBX15, TBX18, TBX4, TC2N, TCAF1, TCAF2, TCAP, TCEA3, TCF4, TCIRG1, TCN1, TCN2, TDRKH, TEAD1, TECRL, TEK, TEN1, TESC, TET1, TEX12, TEX261, TEX29, TFAP2A, TFAP2B, TFAP2C, TFAP2E, TFDP2, TFEB, TGM1, TGM7, TH, THBS4, THEM5, THRA, TICRR, TIMM17A, TIPE2, TIPE3, TLCD1, TLR2, TLR4, TLR6, TLR9, TM4SF5, TMC4, TMC5, TMC6, TMC7, TMEM102, TMEM106C, TMEM116, TMEM125, TMEM139, TMEM177, TMEM18, TMEM205, TMEM210, TMEM219, TMEM245, TMEM270, TMEM35B, TMEM38A, TMEM41A, TMEM44, TMEM45B, TMEM47, TMEM51, TMEM52, TMEM53, TMEM54, TMEM63A, TMEM64, TMEM79, TMEM8B, TMOD1, TMOD2, TMOD4, TMPRSS2, TMPRSS4, TMT1A, TMT1B, TMTC1, TMUB1, TMUB2, TNFRSF12A, TNFRSF19, TNFRSF8, TNFSF13, TNK1, TNNC1, TNNC2, TNNI1, TNNI2, TNNT1, TNRC6A, TNS1, TOM1L1, TP53I3, TP53INP2, TPGS1, TPM2, TPM3, TPRN, TPST1, TRAK1, TRAM1, TRAM2, TRAPPC3L, TRAPPC5, TRAPPC6A, TRDN, TREM2, TRIB2, TRIM15, TRIM29, TRIM32, TRIM45, TRIM54, TRIM63, TRIM66, TRIM68, TRPM8, TRPV4, TRPV6, TSHZ3, TSPAN1, TSPAN15, TSPAN16, TSPAN4, TSPAN7, TSTD1, TTC23L, TTC28, TTC9, TTLL7, TTN, TTPA, TTYH2, TUB, TUBA8, TUBB6, TUBGCP4, TUFT1, TXLNB, TYRO3, UBALD2, UBAP1L, UBE2QL1, UBN2, UBTD1, UCHL1, UCN, UCP3, UFC1, UGGT2, UHMK1, UNC119, UNC45B, UNC50, UNC5CL, UNG, URB2, USF3, USP13, USP43, UTS2R, UXT, VAMP8, VDR, VEGFD, VIL1, VIPR1, VIPR2, VMO1, VMP1, VNN1, VPS13A, VPS26B, VSNL1, VWA2, WASF3, WDR1, WDR47, WFDC2, WFIKKN2, WHR1, WIF1, WIPF3, WNT4, WWC1, XAF1, XCL1, XDH, XIRP2, XPNPEP3, XYLT1, YBEY, YDJC, YIPF1, YIPF2, YIPF3, YKT6, YWHAG, ZAN, ZBED5, ZBED6, ZBTB42, ZC3H6, ZC4H2, ZCCHC14, ZCCHC24, ZDHHC9, ZEB1, ZEB2, ZFAND5, ZFHX3, ZFHX4, ZFPM2, ZFYVE21, ZG16B, ZHX3, ZKSCAN2, ZKSCAN8, ZMIZ2, ZMYND10, ZMYND15, ZNF214, ZNF215, ZNF296, ZNF300, ZNF354C, ZNF385D, ZNF423, ZNF462, ZNF496, ZNF507, ZNF521, ZNF536, ZNF568, ZNF608, ZNF662, ZNF697, ZNF70, ZNF750, ZNF853, ZNHIT1, ZP4, ZSWIM4, ZYG11B, ZYX

Column: Table_4.XLSX-Up-regulated_genes-gene_name
Caption: (49.81%) were upregulated and 1,431 (50.19%) were downregulated (YTR vs. CNR) (Figure 3B and **Supplementary Table S4**)  Click here for additional data file
Genes (1167): ABCA1, ABCA10, ABCA6, ABCA9, ABCC1, ABCC4, ABCC5, ABCC9, ABI2, ABI3BP, ABLIM1, ABLIM2, ABTB2, ACADL, ACADM, ACO2, ACOX2, ACSL1, ACSL4, ACTA1, ACTC1, ACTN2, ADAM19, ADAM33, ADAMTS10, ADAMTS12, ADAMTS15, ADAMTS18, ADAMTS20, ADAMTS9, ADAMTSL1, ADAMTSL5, ADCY2, ADGRA2, ADGRB1, ADGRF5, ADGRL4, ADHFE1, ADIPOR2, ADRA1D, AFF1, AGBL1, AGL, AGT, AGTR1, AHDC1, AK1, AK3, AKAP12, AKAP13, AKAP6, AKAP7, ALB, ALDH1A1, ALDH1L2, ALDH4A1, ALDOA, ALPK2, ALPK3, ALS2, AMER1, AMPD1, AMPD3, AMPH, ANGPT1, ANGPT2, ANGPT4, ANGPTL1, ANGPTL2, ANGPTL5, ANK1, ANK2, ANKAR, ANKRD1, ANKRD10, ANKRD13B, ANKRD23, ANKRD28, ANKS1B, ANO5, ANO6, ANOS1, AP1S2, APOBEC2, AQP1, AQP4, AQP7, ARAP3, ARHGAP24, ARHGAP28, ARHGAP31, ARHGAP36, ARHGAP42, ARHGAP6, ARHGEF15, ARHGEF40, ARHGEF6, ARL14EP, ARPP19, ARPP21, ARRDC3, ART1, ART3, ART5, ASAP1, ASB10, ASB11, ASB14, ASB16, ASB2, ASB4, ASB5, ASB8, ASPA, ASPH, ASXL2, ATCAY, ATP10D, ATP11B, ATP1B4, ATP2A1, ATP2A2, ATP2B1, ATP2B4, ATP7A, ATP8A1, ATXN1, AVPR1A, BAALC, BAIAP2L2, BAMBI, BBOX1, BCL2, BCL2L12, BCL6B, BDKRB2, BHLHE41, BICD1, BIN1, BLTP3A, BMP5, BMP6, BMPR1B, BMPR2, BMX, BNIP2, BOC, BPGM, BRINP2, BTNL9, BTRC, C1QTNF3, C1QTNF7, CA14, CA3, CACNA1S, CACNA2D1, CACNB1, CADM2, CALHM5, CALML4, CAMK2A, CAMK2B, CAMK2D, CAMK2G, CAND2, CAP2, CAPN3, CAPRIN2, CARF, CARNS1, CASKIN2, CASQ1, CASQ2, CAV1, CAVIN1, CAVIN2, CAVIN4, CBFA2T3, CBX6, CCDC112, CCDC136, CCDC141, CCDC160, CCDC171, CCDC181, CCDC47, CCDC69, CCDC8, CCDC80, CCDC88A, CCDC88C, CCM2L, CCN5, CDC42BPA, CDC42EP3, CDH13, CDH5, CDH6, CDK19, CDNF, CEP112, CEP170, CEP41, CEP85, CEP85L, CEP89, CEP97, CERS1, CFAP46, CFH, CHAC1, CHD9, CHRNA10, CHRNB1, CHST3, CISD1, CKM, CKMT2, CLCN1, CLCN6, CLDN19, CLEC10A, CLIC5, CLIP4, CMYA5, CNKSR2, CNRIP1, CNST, CNTNAP1, COL11A1, COL15A1, COL23A1, COL24A1, COL27A1, COL4A1, COL4A3, COL4A4, COL5A1, COL8A1, COLGALT2, COLQ, COQ10A, CORO6, CPAMD8, CPEB3, CPEB4, CPED1, CPNE9, CRAT, CREB3L2, CREB5, CRIM1, CROT, CRYBG3, CRYM, CSPG4, CSRP3, CTNNAL1, CTPS1, CTXN3, CXCL12, CXXC5, CYYR1, DACT1, DAPK2, DCHS1, DDI2, DDIT4L, DENND2C, DENND4B, DEPTOR, DES, DHRS7C, DIAPH2, DIRAS1, DISP1, DKK2, DLC1, DMD, DMPK, DMRT2, DMTN, DNAH11, DNAJA4, DNAJB5, DNAL1, DOK5, DOP1A, DOP1B, DPF3, DPP6, DPYSL2, DPYSL3, DRD1, DST, DTNA, DUSP26, DYSF, DZIP1, E2F3, EBF3, ECHDC2, EDN3, EDNRA, EEF1A2, EGLN1, EIF4E3, EIF4G3, ELMO1, ELN, EML1, ENDOU, ENO3, ENOSF1, ENTPD5, ENTREP2, ENTREP3, EP400, EPB41L2, EPDR1, EPHA3, EPHA4, EPHX4, EPM2A, EPN2, ERG, ERO1B, EXTL3, EYA4, F13B, F8, FAHD1, FAM131B, FAM184B, FAM199X, FAM219A, FAM43A, FAM53B, FAM78A, FAT1, FAT4, FBLN1, FBLN2, FBP2, FBXL7, FBXO30, FBXO40, FEM1A, FGD5, FGF1, FGF13, FGFR4, FGGY, FGL2, FHL1, FHL3, FHL5, FIBIN, FIGN, FILIP1, FILIP1L, FITM1, FLNC, FLRT2, FLT1, FLT4, FLVCR1, FNDC1, FOXN2, FRAS1, FREM1, FREM2, FRMD1, FRMD3, FRMD5, FRMPD3, FRS3, FRY, FRYL, FRZB, FSBP, FSD1L, FUT8, FXYD1, FYCO1, FZD4, GAB2, GABPB2, GABRG2, GADL1, GALNT15, GALNT17, GAPDH, GASK1B, GATA2, GBE1, GCSAML, GDF11, GFOD1, GHR, GJC1, GKAP1, GLG1, GLI1, GMPR, GOT1, GOT2, GPATCH1, GPATCH8, GPD1, GPD2, GPNMB, GPR153, GPR157, GPR176, GPR179, GPR27, GPR37L1, GPX3, GPX8, GRB14, GRIN2C, GRK3, GSG1L, GUCY1B1, GYS1, HACD1, HADH, HADHB, HDAC4, HEG1, HEY2, HGD, HHATL, HIC1, HILPDA, HIPK2, HJV, HK2, HMCN1, HMCN2, HMGCLL1, HMOX1, HOMER1, HOMER2, HOXA10, HOXA6, HOXA7, HOXA9, HOXB5, HOXC4, HOXC5, HOXD1, HOXD3, HOXD8, HPGD, HRC, HS3ST5, HSD17B12, HSPA12A, HSPA2, HSPB6, HSPB7, HSPB8, HVCN1, ID3, IDH3A, IFFO1, IFIT5, IGDCC4, IGF1, IGF2, IGFN1, IL6R, IL6ST, IMMT, INTU, IP6K3, IPPK, IQSEC1, ISL1, ITGA11, ITGB1BP2, ITIH5, ITM2A, ITPRIP, ITPRIPL2, IVNS1ABP, JAM2, JAM3, JCAD, JPH1, JPH2, JSRP1, KANK4, KAT6A, KATNAL1, KBTBD12, KBTBD13, KBTBD7, KBTBD8, KCNA2, KCNA7, KCNAB1, KCNC1, KCNJ11, KCNJ12, KCNJ8, KCNN1, KCNN3, KCNQ4, KCNQ5, KCNT1, KCTD15, KDM7A, KHDRBS3, KIAA0408, KIAA1549, KIAA1614, KIF26A, KIF3C, KIF7, KLF10, KLF11, KLHDC8A, KLHDC8B, KLHL11, KLHL21, KLHL23, KLHL24, KLHL3, KLHL30, KLHL31, KLHL33, KLHL38, KLHL40, KLHL41, KLHL8, KMT2D, KPNA3, KPNA5, KSR1, KSR2, L1CAM, L2HGDH, L3HYPDH, LAMC1, LCT, LDB3, LDHA, LFNG, LGALSL, LGI1, LHFPL6, LHX6, LIMCH1, LIPE, LMAN2L, LMCD1, LMNTD1, LMO1, LMO3, LMO7, LMOD2, LMOD3, LONRF2, LOX, LPCAT2, LRFN4, LRIG2, LRIG3, LRP3, LRRC14B, LRRC17, LRRC2, LRRC20, LRRC32, LRRC39, LRRC3C, LRRN1, LRRTM3, LTBP4, LYPD6, LYPD6B, LZTS1, MAF, MALRD1, MAML1, MAMSTR, MAOB, MAP1A, MAP1B, MAP3K7CL, MAP4, MAP4K4, MAP7D3, MAPK10, MAPRE2, MAPT, MASP1, MAST4, MB, MBNL1, MCC, MCF2L2, MDGA1, MDH2, MDN1, ME1, MECOM, MED12L, MEF2C, MEGF10, MEIOB, MEIS1, MEOX1, MEOX2, MGAT3, MGAT5, MGLL, MICAL3, MICU3, MID1, MITF, MLIP, MLKL, MLXIPL, MMP2, MN1, MPP3, MPZ, MRO, MROH5, MSI2, MSRB3, MTCL2, MTFR1L, MTM1, MUSK, MYBPC1, MYBPC2, MYBPH, MYCN, MYCT1, MYF6, MYH3, MYH7B, MYL1, MYL11, MYL2, MYL3, MYL6B, MYLK2, MYLK4, MYO18B, MYO5A, MYOC, MYOCD, MYOM1, MYOM2, MYOM3, MYOT, MYOZ1, MYOZ2, MYOZ3, MYPN, MYRIP, MZT1, NACAD, NAPEPLD, NBEAL1, NCAM1, NCOA3, NDUFS1, NEB, NEDD4, NEURL1, NEURL1B, NEXN, NFASC, NFAT5, NFIA, NFIX, NID1, NLN, NLRP2, NME4, NMRK2, NNAT, NNT, NOCT, NOTCH1, NOVA1, NOVA2, NPFFR2, NPHP1, NR2F1, NRAP, NRDE2, NREP, NRK, NT5C1A, NT5C3B, NT5DC1, NTNG2, NUAK1, NUP210, NXPE4, NYNRIN, OBSCN, OBSL1, OGDH, OGFOD1, OLFM1, OLFML1, OLFML2A, OSBPL11, OSR2, P2RX5, P2RY1, PABPC4L, PALMD, PANX1, PAQR3, PARM1, PARP3, PARVB, PCDH17, PCDH18, PCDH7, PCDHB3, PCNX4, PCOLCE2, PCSK5, PCYOX1, PDE1A, PDE2A, PDE3A, PDE4A, PDE7B, PDGFRL, PDHX, PDK1, PDK4, PDLIM3, PDPR, PEAK1, PEG3, PEX5L, PFKFB1, PFKM, PGAM2, PGAP4, PGBD5, PGC, PGM1, PGM2L1, PHACTR2, PHKA1, PHKB, PHKG1, PHLDB2, PHOSPHO1, PHTF2, PHYHD1, PITPNC1, PITX2, PKD1, PKDCC, PKM, PKN3, PKNOX2, PLA2G15, PLAAT1, PLAGL1, PLCB4, PLCD4, PLCL1, PLCL2, PLEC, PLEKHG5, PLEKHM3, PLIN5, PLN, PLOD2, PLPP1, PLPP7, PLXNA4, PLXND1, PM20D2, PMP22, PNMA8A, PODN, PODXL, POGLUT3, POLA1, POLQ, POLR1A, PON1, POPDC1, POPDC2, POPDC3, PPARA, PPEF1, PPEF2, PPFIA4, PPM1L, PPP1R16B, PPP1R27, PPP1R3A, PPP1R3B, PPP1R3C, PPP1R9A, PRELP, PREP, PREPL, PREX2, PRIMA1, PRKAB2, PRKAG3, PRKCQ, PRKG1, PROB1, PROCR, PRR29, PRR33, PRRG3, PRRX1, PRSS35, PRUNE2, PRX, PRXL2C, PSMD12, PSTPIP2, PTAR1, PTCH2, PTGER3, PTGER4, PTGFRN, PTGR2, PTP4A3, PTPN14, PTPN21, PTPRB, PTPRG, PTPRQ, PTPRU, PXDN, PYGM, PYGO1, QKI, RAB12, RAB27A, RAD54B, RAD54L2, RAPGEF1, RAPGEF4, RASGRP4, RASL11B, RASSF9, RAVER2, RBFOX1, RBM20, RBM24, RBM38, RC3H2, RCAN2, RCSD1, REEP1, RERE, RERGL, RET, REV3L, RFLNB, RFX7, RGS5, RGS6, RHOBTB1, RHOQ, RILPL1, RIN1, RNF112, RNF123, RNF144A, RNF150, RNF157, RNPC3, RP1L1, RPL3L, RPP14, RPP30, RPS6KA2, RRAGB, RTL6, RTN2, RUNX1T1, RXRG, RYR3, S100B, SACK1D, SACS, SATB1, SBK3, SCARA5, SCARF1, SCCPDH, SCN1B, SCN4A, SCN4B, SCUBE2, SDC3, SEMA3G, SEMA6A, SEMA6B, SEMA6C, SEMA6D, SERPINE2, SERPINF1, SETBP1, SETD7, SEZ6L2, SFMBT2, SFRP4, SFRP5, SGCA, SGCB, SGCG, SGIP1, SH3BGR, SH3KBP1, SH3PXD2A, SH3RF3, SHANK3, SHCBP1L, SHD, SHE, SHISA2, SHROOM4, SIM1, SIPA1L2, SIX1, SIX4, SKP2, SLC13A5, SLC16A14, SLC16A9, SLC19A1, SLC20A2, SLC22A16, SLC22A3, SLC25A12, SLC25A30, SLC25A34, SLC25A42, SLC26A2, SLC29A2, SLC2A12, SLC2A4, SLC2A5, SLC35D1, SLC38A4, SLC3A1, SLC40A1, SLC43A2, SLC4A4, SLC6A4, SLC7A2, SLC7A6, SLC8A3, SLC9B2, SLCO2A1, SLCO3A1, SLCO5A1, SLIT2, SMAD5, SMCO1, SMOC1, SMPDL3A, SMPX, SMTNL1, SMTNL2, SMYD1, SNCA, SNCAIP, SNRK, SNTA1, SNX24, SNX27, SOBP, SOD3, SOHLH2, SORBS1, SOX6, SP4, SPATA18, SPEG, SPNS2, SPOCK2, SPTB, SPTBN1, SRGAP2, SRGAP3, SRL, SRPK3, SSH2, SSPN, ST3GAL1, ST3GAL3, ST3GAL6, ST6GALNAC6, ST8SIA4, ST8SIA5, STAC3, STARD9, STAU2, STBD1, STON1, STON2, STRIP2, SUCLA2, SUSD4, SVIL, SYN1, SYNC, SYNE1, SYNE3, SYNM, SYNPO, SYNPO2, SYNPO2L, SYPL2, SYT1, SYT7, TACC2, TAGLN3, TAL1, TANGO6, TARS3, TBC1D2B, TBX1, TBX15, TBX18, TBX4, TCAF1, TCAP, TCEA3, TCF4, TEAD1, TECRL, TEK, TET1, TEX12, TFDP2, TFEB, TGM1, THBS4, THRA, TICRR, TLR9, TMC7, TMEM177, TMEM245, TMEM38A, TMEM44, TMEM45B, TMEM47, TMEM52, TMEM8B, TMOD1, TMOD2, TMOD4, TMT1A, TMT1B, TNFRSF19, TNFRSF8, TNNC1, TNNC2, TNNI1, TNNI2, TNNT1, TNRC6A, TNS1, TP53INP2, TPM2, TPM3, TPST1, TRAK1, TRAM2, TRAPPC3L, TRDN, TRIB2, TRIM32, TRIM45, TRIM54, TRIM63, TRIM66, TRIM68, TSHZ3, TSPAN7, TTC28, TTC9, TTLL7, TTN, TTPA, TUB, TUBA8, TUBGCP4, TXLNB, UBE2QL1, UBN2, UCHL1, UCN, UCP3, UGGT2, UHMK1, UNC45B, UNC5CL, URB2, USF3, USP13, VIPR2, VNN1, VPS13A, WASF3, WDR47, WFIKKN2, WIPF3, WNT4, XIRP2, XPNPEP3, XYLT1, YWHAG, ZBED5, ZBED6, ZC3H6, ZC4H2, ZCCHC14, ZCCHC24, ZEB1, ZEB2, ZFAND5, ZFHX3, ZFHX4, ZFPM2, ZHX3, ZKSCAN2, ZKSCAN8, ZMYND10, ZNF214, ZNF215, ZNF300, ZNF354C, ZNF385D, ZNF423, ZNF462, ZNF496, ZNF507, ZNF521, ZNF536, ZNF568, ZNF608, ZNF662, ZNF697, ZNF70, ZNF853, ZYG11B
